Source: Rummagene, which extracts columns of genes from supplementary tables. Genes are given as human symbols even where the study used another organism, and not in the table's order.

Genes (713): A1BG, AADAT, AARS1, AARS2, ABCB9, ABHD12, ABL2, ABRA, ACBD3, ACSM1, ACSM2A, ACSS1, ADAM10, ADAMTS3, ADGRG1, ADGRG5, ADIPOR1, ADNP2, ADRA2B, AGMO, AGPAT5, AGTRAP, AK1, ALKBH4, ALKBH8, ALX1, AMBN, ANGPT2, ANGPTL2, ANKRD39, ANKRD54, ANKS4B, ANXA10, ANXA11, AP1M1, APLNR, AQP9, ARF1, ARFGAP3, ARID1A, ARID5A, ARL2BP, ARPC1B, ATL1, ATP2B2, ATP5PD, ATRIP, B3GALT4, BAIAP2L2, BAK1, BCL2L13, BID, BMPR1A, BPIFB2, BRD2, BRINP3, BTBD17, BUB1, CACNG5, CALCRL, CALR3, CAMK2A, CAND2, CAPN2, CAPN8, CASKIN2, CAVIN4, CBR4, CCAR1, CCDC102A, CCDC107, CCDC134, CCDC51, CCL22, CCNB2, CCNE2, CD164L2, CD300A, CD300LB, CD34, CD46, CD74, CDC42BPA, CDC42EP1, CDC5L, CDH17, CDH23, CDHR1, CDK20, CDK9, CDKL1, CDR2, CDR2L, CDX1, CELSR3, CENPM, CENPQ, CERS6, CHERP, CHMP2A, CHP2, CHST9, CIAO1, CIAPIN1, CIBAR1, CIMIP2B, CIPC, CITED2, CKS2, CLCN3, CLCN6, CLP1, CNGB1, CNIH3, CNIH4, CNKSR1, CNNM4, COCH, COG4, COG7, COL11A1, COL11A2, COMMD7, COQ4, COQ7, COQ8A, COQ9, COX11, COX5B, CPNE2, CPSF3, CPT2, CREB3, CRISP1, CRISP2, CRISP3, CRYBG2, CRYM, CSF1R, CSH2, CSNK1E, CTNNA1, CTNNAL1, CTNND1, CUTA, CYB5R1, CYB5R3, CYLC2, DAXX, DCK, DCTN5, DCUN1D3, DDC, DDX19A, DDX19B, DDX50, DEGS1, DENND1A, DHDDS, DIO2, DISP3, DMAC2L, DMBX1, DMRT1, DMRT2, DNAAF2, DNM1, DNM2, DNMT3A, DNMT3B, DOCK6, DOCK8, DOK4, DPM2, DPP10, DPP6, DRC7, DTNB, DTX2, DUSP2, DYNLT1, ECSIT, EEF2K, EEIG1, EFCAB3, EIF3L, ENG, ENTPD6, EPHX1, EPOR, EPS15L1, ERI2, ESRP1, EXOSC6, EXTL1, FAAH, FADS6, FAHD2A, FAM110D, FAM149A, FBXO2, FBXO28, FBXO44, FBXO6, FBXW12, FCSK, FDXR, FHIT, FIGNL1, FKBP14, FPGS, FSTL5, FUCA2, G2E3, GABPB1, GADD45G, GALK1, GALNTL6, GAPT, GARNL3, GC, GCAT, GDE1, GEM, GGA1, GHRL, GJC2, GLUD1, GLYATL3, GNAT3, GOLGA2, GP2, GPAT2, GPATCH3, GPN2, GPR12, GPR139, GPRC5B, GPRIN2, GRB10, GRB2, GRIK2, GRIN2C, GRSF1, GSTZ1, GTF2A1, GTF2H5, GUCY1A2, GUK1, H1-0, H1-8, H2AC25, H2BC21, H3-3A, H3-3B, HDGFL1, HERPUD1, HIF1A, HINT2, HLA-DMA, HLA-DOA, HLF, HMGA1, HMGB2, HMGN2, HNF4G, HS3ST2, HS6ST3, HSD17B8, HSP90AB1, HSPB1, HTATSF1, IBA57, ID2, IFT122, IKZF1, IL34, INTS8, IP6K3, IQCK, ITFG1, ITGB1, ITGB1BP1, ITGB4, ITPR3, JCHAIN, KANK2, KATNB1, KCNIP3, KCNK1, KCTD1, KIAA2013, KIF2B, KIF3B, KIFC1, KLHDC1, KLHDC2, KLHL1, KLHL12, L2HGDH, L3MBTL2, LACTB2, LBR, LCORL, LDAF1, LDLR, LDLRAP1, LEFTY2, LEMD2, LGALS1, LGALS2, LGSN, LIN28A, LIN7A, LIPC, LLGL2, LMAN2L, LMO3, LRIT1, LRP8, LRR1, LRRC41, LRRC7, LRRIQ1, LRRK2, LRSAM1, LRWD1, LYRM1, MAB21L1, MAD2L2, MAFF, MAGOH, MAL, MALL, MAP3K6, MAP4K5, MAP9, MAPRE1, MAT1A, MBD4, MCPH1, MDH2, MED19, METTL15, METTL2B, METTL9, MFAP3L, MFN2, MICALL1, MIIP, MINDY2, MKRN2, MLN, MMD, MMP15, MMUT, MOB1B, MRPL14, MRPL55, MRPL58, MRPS5, MTFR1L, MTHFR, MYF5, MYF6, MZF1, NAGA, NAIF1, NAT9, NCAPH, NCKIPSD, NDST1, NDUFA6, NEMF, NFATC1, NFKBIE, NGB, NHERF1, NLGN1, NOL12, NOSTRIN, NPHP1, NPHS2, NPPA, NPPB, NPR2, NR5A2, NRXN1, NRXN3, NSUN4, NUDC, NUDT3, NXNL2, OBSCN, ODAD3, OLFM3, ORAI2, OTOP2, OXR1, PACSIN1, PAFAH2, PALB2, PALM2AKAP2, PAQR7, PARD6G, PARP1, PCDHA13, PDGFRB, PDIK1L, PDILT, PDP1, PDXP, PDZD9, PEDS1, PEX26, PEX3, PFDN6, PFKFB4, PGK2, PGM5, PHETA2, PHF1, PICK1, PIGV, PIP5KL1, PITPNM2, PLCB1, PLEKHA8, PLEKHF2, PLK1, PLK2, PLLP, PLOD1, PLPPR2, PLXNA2, PODN, POFUT1, POLDIP3, POLE2, POLI, POLR2C, POLR2F, POLR2J, POLR3H, POMC, POMT2, POR, PPIF, PPP1R12A, PPP1R1C, PRDM14, PRG3, PRKCA, PRKCSH, PRKRIP1, PRL, PRPF3, PRPS1, PRPS1L1, PSEN2, PSMB9, PSME3IP1, PTGES2, PTPN3, PTPRG, PTPRQ, PYCR2, PYGB, PYGL, QTRT1, R3HDM2, RAB37, RAB3D, RABIF, RAD54B, RAF1, RALGPS1, RANBP2, RANGAP1, RBFA, RECQL5, RGL2, RGL3, RGP1, RGR, RHAG, RHO, RING1, RNF111, RNF114, ROBO1, RPL12, RPL32, RPL36AL, RPL38, RPS10, RPS14, RPS18, RPS29, RPS5, RPS6KA1, RRP7A, RSPRY1, RTTN, RUFY3, RUSC2, RXRB, SAP30, SAP30BP, SAV1, SCFD1, SCNN1B, SCNN1G, SCRG1, SCRN1, SEC13, SEL1L, SELENOH, SELENON, SEMA4C, SEMA4D, SEPTIN10, SEPTIN3, SERAC1, SERPING1, SET, SF3A3, SF3B3, SFN, SFTPA1, SFTPD, SH2D3C, SH3BGRL3, SH3RF1, SHISA5, SIT1, SLC12A3, SLC1A7, SLC25A25, SLC26A6, SLC27A4, SLC27A5, SLC29A1, SLC29A3, SLC2A13, SLC2A8, SLC30A2, SLC35B2, SLC38A11, SLC38A12, SLC39A7, SLC43A1, SLC43A3, SLC4A4, SLC66A2, SLC6A1, SLC6A11, SLC6A15, SLC6A7, SLC71A2, SLC9A1, SMARCA4, SNAI1, SNAPC1, SNCG, SNRNP200, SNRPC, SNU13, SNX9, SOAT1, SOX10, SPAG8, SPATA2, SPC24, SPDEF, SPIN1, SREBF2, SRP9, SS18, SSC4D, SSRP1, ST3GAL2, STARD7, STK39, STMN1, STON2, STOX1, STRN3, STXBP1, STXBP4, STYXL1, SUN5, SUSD4, SYNDIG1, SYNGAP1, SYNPO, SYT1, SYT15, SYT17, TAF4B, TAPBP, TBC1D22A, TCF20, TENT5B, TESK1, TIMM10, TLL1, TLN1, TLR3, TLR5, TMA7, TMCC1, TMED1, TMED8, TMEFF1, TMEM120A, TMEM127, TMEM151B, TMEM184B, TMEM205, TMEM222, TMEM42, TMEM63A, TMEM63B, TMEM63C, TMEM67, TMEM89, TMEM8B, TMX1, TMX2, TMX4, TNFRSF13C, TNFRSF1B, TOM1L1, TOR2A, TP53INP1, TPK1, TPM2, TRAM1, TREX1, TRIM11, TRIM17, TRIM28, TRIM37, TRIM63, TRIM9, TRIOBP, TRPM7, TRUB2, TSEN2, TSEN54, TSHR, TSPAN16, TSPAN19, TSPAN3, TTC16, TTYH2, TUBA8, TWIST1, TXNL4A, UBE2L6, UBE2M, UBE2V1, UBXN11, UCN2, UGT2A3, UMOD, UNC13D, UNCX, UNK, UPK3B, UPK3BL1, UQCRC1, UQCRC2, UQCRH, URM1, USH1G, USP50, USP8, VAC14, VEGFA, VIRMA, VPS37B, VPS52, VSX1, WASF3, WBP2NL, WDR26, WDR46, WDTC1, XRCC6, YIPF2, YPEL4, YWHAG, ZAP70, ZBTB43, ZBTB9, ZC3H7B, ZDHHC22, ZDHHC3, ZDHHC5, ZNF135, ZNF154, ZNF2, ZNF274, ZNF329, ZNF423, ZNF514, ZNF521, ZNF593, ZNF8, ZP2, ZP3
Column: 1471-2164-14-124-S6.tsv--refFlat
Caption: CNVs for each breed. Only the 17 genes of the Italian Simmental (Additional file **6**)  Additional file 6Breed specific genes. Complete list of genes specific for each of the five studied Bos taurus breeds  Click here for file

Genes (243): ABTB1, ACAD9, ACSF3, ADAMTSL2, ADAP1, ADGRA1, ADI1, ADRM1, AGPAT2, AIFM3, ALDH1L1, ANTXR2, APRT, ARFGAP1, ARFRP1, ARHGEF16, ARVCF, ATP5ME, BANP, BMP3, BNIP3, BRAT1, BRD9, C8G, CA5A, CALY, CARD9, CCDC116, CCDC183, CDC45, CDH15, CDK10, CERS6, CFAP100, CHCHD10, CHCHD4, CHCHD6, CHMP1A, CHRNA4, CHST12, CHST13, CLDN5, CLIC3, CLPTM1L, CNBP, COCH, COLEC11, COMT, COPG1, COX19, CPNE7, CTSD, CTU2, CYBA, DBH, DBNDD1, DDT, DEF8, DERL3, DGCR2, DGCR8, DGKQ, DPEP1, DPYSL4, DRC4, ECHS1, EDF1, EEF1A2, EEFSEC, EFCC1, EGFL7, EIF3B, EIPR1, ELFN1, ENTR1, ESS2, EXOC3, FAM163B, FANCA, FBXW5, FGFR3, FGFRL1, G2E3, GAK, GALNS, GATA2, GATA5, GET4, GGT1, GGT5, GMEB2, GNB1L, GPR146, GRIFIN, GSTT1, GSTT4, HDAC11, HGFAC, HIC2, IGF2, IGLL1, INPP5E, INS, INTS1, IQSEC1, ISY1, KBTBD12, KLF15, KLHL22, LETM1, LFNG, LHX3, LMF1, LPCAT1, LRPAP1, LSM3, LSP1, LZTR1, MAD1L1, MAEA, MAFK, MAMDC4, MAPK1, MC1R, MED15, MEMO1, MGLL, MICALL2, MIF, MOB2, MRM2, MRPL23, MRPS2, MVD, MYMK, MZT2B, NACC2, NLGN1, NOSTRIN, NTSR1, NUP210, NUP54, OGFR, OSBPL2, PAOX, PCGF3, PDCD1, PDE6B, PDGFA, PHPT1, PI4KA, PLCB1, PMPCA, PPDPF, PPIL2, PRKG2, PSMG3, PTGDS, PTK6, PWWP2B, RAB7A, RANBP1, RNASEH1, RNF166, RPL13, RPN1, RPS21, RPS7, RSPH14, RTEL1, RUVBL1, SARDH, SCFD1, SDF2L1, SEC61A1, SEPTIN5, SERPIND1, SLBP, SLC17A9, SLC22A31, SLC25A1, SLC2A11, SLC2A6, SLC6A18, SLC6A6, SLC7A4, SLC9A3, SLCO4A1, SMARCB1, SMPD4, SNAI3, SNAP29, SNRPD3, SNX8, SPATA2L, SPECC1L, SPG7, SPIRE2, SPON2, SRMS, STK39, STMN3, STRN3, SUSD2, TACC3, TCF25, TEKT4, TERT, TH, THAP7, TMEM129, TMEM141, TMEM175, TMEM184A, TMEM43, TMX4, TNFRSF6B, TNNI2, TNNT3, TOP3B, TPPP, TRAPPC12, TRAPPC2L, TUBA3E, TUBB3, TUBGCP2, TXNRD2, UBE2L3, UFD1, UNCX, UPB1, VPS41, WNT7A, XPC, YDJC, YPEL1, YTHDF1, ZBTB46, ZFAND2A, ZGPAT, ZNF511, ZNF70, ZNF74
Column: 1471-2164-14-124-S7.tsv--refFlat
Caption: computed taking into account the genes involved in CNVs for each breed. Only the 1**7**  Additional file 7Gene frequency. Complete list of genes and their frequency for each Bos taurus breed  Click here for file

Paper: PMC3618309
